Paper: PMC11929276
Source: Rummagene, which extracts columns of genes from supplementary tables. Genes are given as human symbols even where the study used another organism, and not in the table's order.

Column: 42523_2025_394_MOESM1_ESM.xlsx-Table_S6-Table_S6_Analyse_of_transcriptiome_PPI_network
Genes (27): LIF, IL2, GPX3, F3, CSF3, EDN1, PLIN1, IL6, FOS, THBD, IL12B, IL10, VCAM1, IRF1, SOCS3, FABP1, TNFRSF6B, CD44, HBEGF, ALOX5, GH1, FABP3, PTGS2, DUOXA2, PRL, TNFSF11, TNFSF15
